Paper: PMC12721125 (part 103 of 164)
Source: Rummagene, which extracts columns of genes from supplementary tables. Genes are given as human symbols even where the study used another organism, and not in the table's order.

Column: peerj-13-20467-s006.xlsx-c5_go_v2023_2_Hs_symbols-Unnamed_377
Genes (465): DNAAF2, SPINK1, MSI2, WDR62, PIBF1, WFDC13, SPRY4, NPM1, HTRA2, PLCB3, ITPR1, SERPINB1, FH, STRA6, RAB11FIP1, LAPTM5, ZC3H8, MBLAC1, HIF1A, PCCB, RPTOR, SMAD3, WLS, VAX1, STIL, ITGA4, MARK3, IFITM3, DUSP6, DDIT3, IL1R1, RUNX1, IL12RB2, FGF1, TRPT1, TUBA3D, PPP3CA, HDAC2, IRS2, OR51E2, MAPK14, PPM1F, EPHA7, IDS, OR6C3, KLHL3, OR51G1, SIX3, OLA1, LCE3C, GMNN, KIRREL1, MRPL41, CIAO2B, NUDT16L1, RIPOR2, STK11, SYNJ1, EFNA1, KICS2, TFCP2L1, RAB5A, RASGRF2, PARK7, RB1, STK38L, TCTN1, KDM1B, MAGEA10, GCM2, IFITM2, SEC24A, ITLN1, PHKA2, GLTP, CUL7, TJP2, MGAT5, MAP2K2, ITM2A, TCIRG1, KCNJ13, WDR1, DRAXIN, EGFR, LYVE1, HEPHL1, MBTPS2, GADD45A, SNX11, TAFA2, GRB14, CYP51A1, S100A14, GCG, KLF15, TBL1X, COA8, DKK3, RGL1, MMP20, PCNP, PIK3R2, RARG, MLPH, SYP, GREM1, MCM7, LRRC32, MSH6, POLE, NRP1, JAK2, MFSD2A, HMMR, MARK2, KMO, IPO7, DHX36, FADS2, PTPN11, MSL2, FSHB, TRIM11, PAX6, GRIP1, SOX12, CX3CL1, PLA2G4C, PIAS4, ITK, SNPH, IFNA7, FGL2, OR5K3, NR4A2, SYT11, SPICE1, PHB1, RCC1, RHBG, MYOC, GPR18, FST, TRIM44, DAB1, PKLR, SLC2A2, MOXD1, TRIM27, PLCG2, KCNE3, KAT5, PPIF, HSD11B2, CYP2E1, NDEL1, TAF1, DYNC2H1, LDOC1, PTK7, NAA40, CSNK2A1, GP9, IL31RA, STK32C, NSMCE2, WNT2, RAB8A, RHOA, KCNN4, GARIN2, SLC38A2, WNT16, HMGB2, SLC25A46, IGBP1, L1CAM, PXN, OR12D3, RIOK3, TAGLN2, ZGPAT, NEK6, ITGB1, GHRL, LRRK2, OR5H1, POLD4, SIN3A, EIF2AK2, GHSR, DNAJC15, IMPACT, MYO6, PLAUR, GPNMB, OR13C3, VSTM4, TCOF1, RYR2, KCNJ1, HBS1L, DAZ4, MAP7D1, STAP1, TMSB15C, DMD, KRT78, SLC4A9, NR4A1, ENPP2, NBDY, TIMM17A, RC3H1, IFT54, TBL1XR1, IFT57, GATAD2A, CYBB, DHRS7C, VSIR, RALB, MUSK, XYLT1, SYTL4, HCAR2, RHBDF1, NOTCH1, DDX1, IQGAP1, DBNDD1, HINFP, HLX, LSM1, LEPR, ZDHHC7, HAVCR2, SMC1A, SPINK2, FOXO6, SERPINF2, MCOLN3, FLOT1, GNAQ, HCN2, NOTO, RILP, LTF, PCSK6, RTEL1, EIF2S1, SRPK2, TOMM70, ITPKC, PACC1, DCLK2, KDR, PIM2, FAF2, DLG4, MBD5, CYB5R2, DUSP1, GTSE1, OR6T1, VAV1, HLA-DRB4, EFNA5, METTL5, NMUR2, NF2, SRSF4, CRK, IL4, NDUFV3, PCSK2, IL10, SYT17, MYL6B, DIAPH1, ELL2, SF3A2, MAP3K12, TGFB2, ENPP7, CNR1, TRPM4, RAB1B, LIPG, MAK, MAF, SLC51A, F12, FFAR1, PDK2, FAP, SCN11A, FBN2, INPP1, SEMA3D, NDP, RHOF, KLHL15, RNF152, PTPRJ, IFT20, MT-ATP8, CUL4A, UHRF2, FPGS, SMOC1, GRN, SLC66A1, SNAP91, GUCA1ANB-GUCA1A, SPINT2, FGA, NUDT12, GSN, DUSP3, GLP1R, KIF2B, GTF2F1, TACR3, TGFBR3, TFRC, TMEM100, NCKAP1L, TMEM165, H2BC12, TUBA1A, RNFT1, RHOU, SUFU, P2RY4, PKD2, ROBO1, GRM4, KAT2B, FOXN4, SHISA9, LRFN3, GBA1, SLC18A3, THOC1, HLA-B, CKM, NTHL1, RAE1, HSPA6, WASF3, USP17L2, IRX2, PDE4B, DENND2B, CDO1, EGR2, RAD50, NR3C2, CRHBP, FUT7, PHB2, SLN, IL5, RASGRF1, PDE4D, GTSF1, MT3, NR5A2, DRD5, SIRT2, TRMT6, GLDC, PWP2, FCGR3B, HMGB1, MYBPHL, SOX8, UROC1, FGF22, DHRS2, NOTCH2, CTTN, DEFA5, SETD5, CYFIP1, SLC24A4, FADD, SNX10, PACS2, HSD17B3, TXNDC12, USP14, KPNB1, PTK2B, METTL3, ROCK1, TP53INP1, MYPN, NFE2L2, PBX3, GJC2, GIP, SARM1, OPRM1, FZD10, SF3B5, KIF18B, GCKR, RAB33B, PPP1R15A, TANC1, INS, INPP5J, SLC11A1, EPO, SLC27A4, IL1A, VAPA, EVI2B, PUM2, CSF1R, DEPTOR, PER2, TLR4, KRT84, HAUS5, STAG2, UPF1, SMPX, HAND1, GUCY2F, CORT, IFT74, DENND1C, EBF2, FCHSD1, SLC6A18, DMRTB1, NR4A3, RACK1, FOXJ1, PLXNB2, PML, PTPN1, NOX4, EXOSC8, NEDD4, RGCC, SLC36A1, FCER1G, SMYD1, SEMA3A, DCAF8, MARCHF2, PHKG2, HS2ST1, TRIM35, SMAD4, PRKN, TRPC6, POU4F2, PTPN2, THPO

Column: peerj-13-20467-s006.xlsx-c5_go_v2023_2_Hs_symbols-Unnamed_378
Genes (462): NCOA1, PIDD1, RRAGA, SMC1B, MEN1, POLDIP2, NR4A3, MYG1, CRKL, MT-ND1, STK33, TUBA3E, CIB1, WFDC2, HDAC3, SNAP23, FGR, GAS2L1, KCNJ14, PLCL2, GNAT1, CUL3, TMEM53, DAZL, CPNE3, RRP8, RALBP1, LAT, HELB, IDUA, PTN, N4BP3, OR5K4, PTPN13, TRAF3, GATA2, LTBP1, LSM14A, TCTN2, RAB22A, TRIM13, HASPIN, SRSF6, FBXO5, TSLIG3A, DKK4, TRIM45, SRPK3, RAB11FIP3, DNAAF3, HERC2, HSD17B4, FLCN, EFNA5, MME, PHKG1, FUT1, USP20, CRP, UBB, RASGRF2, STRA6, GLMN, GLP2R, S100A4, HCN3, OR6C4, NTF3, ID3, IFT81, SCARA3, ROCK1, SLC19A1, LAMA3, TBL1XR1, RBPJ, DCLK3, SLC27A5, DDIT4, CEACAM1, SYT12, TIMM17B, DAB2, PKN1, KRT79, HIVEP1, HIP1, RHBDF2, TMEM184A, VAX2, RUNX2, SNTB2, EIF3A, JAK2, PKN2, DDX11, KAT2B, MRPL42, CNTN2, LOC102724560, RNF167, TERF1, IFITM3, HMGB2, RAB5B, RNFT2, OR6V1, SCN10A, DKK1, OR5H14, DSTYK, PANX1, ITGA5, TRPV4, NSUN2, KCNQ1, JAG1, SLC5A1, TPM1, NPHP3, KIT, PTPN22, F2, IL34, IQCB1, HDAC4, SLFN11, P2RY6, DUSP7, IFNA8, SPIRE1, WASHC1, PCSK7, KPTN, ZBED6, NRP1, SFRP1, NEDD4L, SOX9, GPD1L, SLC71A1, GIPC1, CYP11A1, PLXNB3, EPGN, HMGB3, PPP2CB, DEUP1, GCGR, MARK4, NEIL1, GRM5, PLA2G4E, MYL7, COLEC10, YIPF1, GFI1, KDM2A, DYNC2I1, TMSB4X, SF3B6, MTBP, FGF11, FZD4, THOC2, MYO9B, MYF5, SIX1, NUDT2, NEK7, PRLHR, GRB2, IL33R, TCTA, MAP2K3, PTPN11, IGF1, PPP2R5A, KRT85, DFFA, XDH, TSEN2, TRMT61A, GRXCR2, HNMT, RHCE, MAGEA11, ITM2A, RHOH, MAPK4, NNT, FCGR1A, GREM2, TFDP1, TAFA5, PFKFB2, HSPA8, DHX9, SLC25A5, SPTBN1, KLHL40, PLEK, CX3CR1, IL13, SPO11, PCK2, STX3, POLE3, TLR6, IQGAP1, FOXO1, VAMP3, LRPPRC, THAP7, FCHSD2, DMRTC2, GPR137B, SNX12, ELL3, PHLDA2, GSC, RAI1, SOX13, SPOCK3, SLC44A4, TLR3, H1-1, IL4R, PPP5C, SELENOM, IL1B, RASIP1, JADE1, HMCN1, SLC25A27, WNT5A, VAV3, MACO1, SLC17A6, DEFB124, LGALS8, NCBP1, HLA-C, PYCARD, WDPCP, QARS1, KLF4, STARD9, PDE5A, RC3H2, PML, WHAMM, RELN, TRPV2, NCKAP1L, OR13C4, ZFP36L1, RINT1, EBI3, OTUB1, PDK3, PICALM, MSTN, IL6, MICOS10-NBL1, FGB, WNT3A, LCE3D, HAX1, CYP2F1, SYT2, SLC38A1, ERBB2, LRFN4, KAT6A, GATAD2B, OR51G2, IL17F, DROSHA, TRIM37, USP15, M6PR, DBNDD2, PLCB1, LEAP2, CSNK2A2, SPOPL, PHF1, FASTK, NUDT12, RPS3, SLC6A2, DEPDC1B, NSDHL, TGM1, TANC1, MTA1, TBC1D21, SEMA3B, CRHR1, EZH2, CSF2, RAC1, MAP3K13, REC8, HSD3B1, KCNJ2, ZNF675, RALA, GBA2, SNX9, NENF, EGR1, OR13A1, SORT1, NPPC, KLHL17, SVIL, PBX4, H2BC12L, GPR180, UPF1, PACSIN1, STK3, LY96, RGL3, RIN3, TRIM31, RUNX3, NFATC4, NUDT17, TRAF3IP2, FGF23, PHB2, FOXP1, FSCN1, EBF3, FSTL1, RHOB, DHRS9, EIF2AK3, RGN, HECTD1, INPP4A, METTL6, FGF10, PCYOX1, SERPINB10, EPB41L3, POLE, DNAJC19, IFT25, PPP1CC, FLT1, SND1, ISCU, WNT2, NFKBIZ, SMDT1, HACD3, TAP1, TBX1, NPM2, NDFIP1, SMAD5, PVRIG, SYNJ2, FUNDC1, WNT11, SNAPIN, CYB5R3, DMRT3, LONP2, MCM8, MMP21, MAMLD1, FUT8, ROBO2, STAT3, DHX36, CUX1, GLTPD2, DLK2, FAM8A1, MC1R, SYT1, MARCHF4, KIF20A, SLC11A2, IL1R2, SLC30A8, RAD51, MYOCD, SULT1A1, EHD1, KCNE4, GLP1R, NR4A2, PIK3R3, NRDC, GHSR, IFT74, KHDC3L, CKMT1A, ZEB1, ITPKA, ITGB2, PDCD10, PINK1, SCNN1B, PRELID1, GTF2F2, MCU, MAF1, MINDY1, INPPL1, GJD3, CUL4B, ING1, HAMP, KMT2A, ITGB1BP2, CYBC1, RIPK2, KIF20B, SEMA3E, HAUS6, PDE4C, MDM2, OXTR, PCSK1, MBTPS1, MTG1, GRTP1, FCGRT, IFNAR1, RTN4, NOTCH2, DCAF8L1, TGFBR2, SKI, HLA-DRB5, SLC51B, TUBB2A, GFRA1, TAGLN3, SERPING1, SMOC2, NTN1, JAK3, MAP7D2, EXOSC9, OLFM4, NAA50, PCSK4, KBTBD2, NDP, DUX4, EGF, HS3ST3A1, EPHB1, IRX3

Column: peerj-13-20467-s006.xlsx-c5_go_v2023_2_Hs_symbols-Unnamed_379
Genes (462): GFI1B, CTNS, ROBO2, RAB27A, RAC3, DDX17, TRPV3, FASTKD1, FAM107A, DKK3, PTPRC, NEDD9, LTBP2, SERPINH1, DNAAF4, FLT4, DAG1, IFT88, KPNA1, MAFA, RRP9, RASGRP1, GPER1, VCAM1, PFKL, NUDT16, NTSR1, SPACA9, IRAK1, KLF6, MGAT4D, SIX2, S100A6, GRB7, RAP1A, KLHL18, PTPN6, EHD4, DGKQ, SLC52A1, NUS1, PDCD10, GBX1, SKIL, LPGAT1, ITCH, NTRK3, GIGYF2, NUDT18, PLEKHA1, JADE2, PHF12, NPPA, NCBP2, SULF1, WFDC3, STK35, MCM9, HDAC4, IRX4, REG3A, QRSL1, SLC38A3, MCL1, OR13C5, MLH1, ITGB3, CYLD, PPP1R10, LYAR, PTPN2, PCYOX1L, RAD51AP1, JAGN1, MAGEA12, MERTK, GSK3A, NAA60, KRT86, IGF1R, ITPKB, MMP23B, LSM14B, NRIP1, FUT9, SYT3, DHX9, PRICKLE1, ING4, PANX2, DICER1, HCAR2, IFNA1, EPHA4, NDUFA13, SOX4, IL6, CRNN, SAMSN1, MECP2, COL2A1, HAVCR2, RIF1, DKKL1, MRPL43, MKI67, SFPQ, NRXN1, WNT7B, SMC2, RUNX3, IFT80, PACS2, RHCG, MYL9, CRYBA1, MACROD2, RANBP3L, LCE3E, INPP4B, SYNE1, GSK3B, SFRP2, SLC7A14, TFDP2, MT-ND2, DIO1, SCN11A, FMO1, FEN1, TLR4, TSEN34, IL13RA1, LRRC47, HSD3B2, METTL8, HNRNPU, IL1A, SLC35D3, PRDX3, HHIP, MTG2, NSMCE2, TUBA4A, GLP2R, SRRM1, KCNJ8, HELQ, GSDME, TMPRSS6, EHMT2, FUNDC2, FCGR2B, THY1, KAT6B, RAPGEF3, TPST1, DNAAF11, MARCHF8, CUL7, DUSP6, SYT13, NUBP1, PIK3R6, RRAS, GIT1, PDE12, KCNE5, GTF2H1, CUL5, MAP3K14, EPHA10, GNAT2, LIF, IER3, OR5H15, WNT11, WASL, SLC4A8, DENND1B, NOTCH3, ITPR3, OR6C6, MTM1, OR6X1, MAP2K4, IL6R, KCNQ1, FADS3, DAB2IP, H1-6, PALM, PLAAT1, FGF18, PHKG2, TIMM21, GAS2L2, IDH1, EIF3C, KIT, S100A7, PRMT3, KCTD17, PDK4, IFNB1, SNTB1, TESC, RHOU, SMAD7, PIK3CD, DGKD, RETN, FOXO4, TIAL1, USP16, THBS1, FGF10, NEIL2, SLC1A1, FGF3, MAP10, PINK1, NUDC, LGALS4, STK4, GLRA1, INSL3, WNT5A, MBTPS2, RND2, EBF4, TLR7, TANK, TRIM14, FGF12, SP1, PTP4A3, THOC3, TUBB2B, GLYR1, KRT8, PIP4K2A, CKMT1B, TSLIG3B, GRHL2, SLC12A1, IL2, CSNK2A1, CEBPA, HDAC3, NPR2, SORBS1, FBXO7, MYH14, PID1, GLDN, LAT2, SLC15A3, RAB5A, PCSK9, IL1RAP, DBH, SEMA3C, DNM1, OTUB2, HDAC6, TAFAZZIN, SPRED1, EN1, IRF1, NFRKB, MAPK6, HSPD1, SRPK1, STX4, CXCL1, EFNB2, KCNJ15, RPGRIP1L, KLHL31, GGNBP2, PHEX, LRFN5, HERC2, MINK1, CYP11B1, NAV1, DMRTA2, RRAGB, ECM1, ZNF106, MAST1, OR5L1, EPHB2, HLA-E, HAUS7, SLC17A7, PTPRF, DUSP8, TRIM32, MYRIP, JAKMIP1, RPS19, ZMIZ1, EIF3B, PCSK5, MAP7D3, HMX1, DLL1, PRDX1, HS3ST3B1, CYP2J2, XAF1, HIP1R, NGF, IFT27, PLA2G4F, P2RX1, YAP1, DRP2, POLD3, ITGA6, MTCL1, XYLB, KLHL1, NUPR1, RANGRF, SCIMP, SULT1A2, RPL11, PYDC1, PDE4D, ROCK2, HMCN2, MOB4, DCAF8L2, MTBP, SLC25A33, SYT11, SPIRE2, ACKR5, FA2H, SLC6A20, FUT3, IL1B, PYCARD, VEGFA, POLG, COLEC11, NGFR, RBM15, RIOK2, PLP2, FZD7, MYF6, PCDH15, P2RX4, FATE1, FUZ, SLC5A10, GPR15LG, KIF20B, STAT5B, TBX18, HMGN1, SEMA3F, KDM2B, NOX5, YIPF2, TCTN3, DRC5, TRMT61B, EGFR, MCUB, GM2A, RAB6B, NRP1, NDP, PDCD4, TPO, EHD2, SNCA, REEP3, POLE2, TMEM230, TRIM47, HCN4, SH3BP1, H2BC13, GCK, CINP, PIK3CB, PKP1, UVRAG, UBQLN1, HSD17B6, SMARCA2, FSIP2, CRB2, IL4, FLNB, CXCL14, RIN3, RDX, SNX13, HDAC5, HIVEP2, F2R, KAT5, SERPINB4, KLHL21, HLA-DMA, SERAC1, DYNC2I2, SRC, DDR1, JTB, TMSB4Y, CYC1, KRT1, STIL, TBXA2R, SNW1, GATA3, SLN, VAMP7, UMOD, MYORG, TBC1D21, RAB11FIP5, TRIM39, SLC27A6, OR13C2, SERPINB11, PDE7A, PPP2R5B, WNT3, NHERF1, RGL4, MAGI2, LAMA5, ERBB3, NR4A3, MITD1, PLXNC1, TRAF6, GCFC2, FOXP2, PRDM9, SOST, PLD2, DYNC1H1, RNF125, KLHL41, TAP2, MPO, SNORC, GKN1, JAM2, CTBP1, NDRG4, STAT1

Column: peerj-13-20467-s006.xlsx-c5_go_v2023_2_Hs_symbols-Unnamed_380
Genes (464): MMGT1, HECTD1, OGFR, ITGAV, ITGA2, PPP1R9B, OR51I1, SLC1A2, CUL9, NFE2L2, DNAAF6, VAV1, GLI1, RNF6, NUPR1, RAPH1, SULT1A3, DHPS, ENTPD4, TAFAZZIN, TNFAIP6, LYN, TMEM201, SLC12A2, PRKACA, PHIP, MZB1, RBPJ, MTIF2, SEC14L1, MAP1S, HNF1B, CKMT2, LSM1, IFNE, TWSG1, RGS14, CYCS, KIF16B, TNF, SFSWAP, PIK3C3, SRF, CTSS, HECA, NCAM2, EIF4E, IL13RA2, NAP1L1, MACROH2A2, KLHL42, TREM2, NSUN2, ZNF683, TH, NEDD4, NUDT10, VAMP8, FMO2, GAS2L3, RB1, VNN1, DYNC2LI1, MKKS, KRT9, FXR1, OR6C65, CEL, WFDC5, MIOS, SULF2, SLC17A8, PLCB1, IL33R, POLQ, NTN1, TET2, HUWE1, SP3, DIPK1A, TIMM22, GSN, PTPRJ, DDR2, PRELID1, MMP24, MCM10, PIAS1, NEFL, KRT80, SLC15A4, FGF2, GSK3B, PLXND1, PDE7B, GNGT1, SLC52A2, MTMR2, TPST2, SEMA3D, RRS1, FCHSD1, KRT10, FASTKD2, DLL3, TM7SF2, GNB5, TBX2, PPP1R3C, MFAP1, JAG2, CYP2R1, MDN1, GRHL3, PDGFA, NANOS1, NDST1, TFE3, GPIHBP1, HNRNPA1, RAB7A, KIF22, FASLG, MET, SIX3, CRYZL2P-SEC16B, CTBP2, HS6ST1, NIPBL, FOXP1, PMEPA1, OCA2, RRAGC, MUL1, HIF1AN, MMP14, IMPACT, KCNJ16, MAPK1, PISD, STK36, TCF7, RP1, TUBA4B, KDM3A, CUL7, COL3A1, SLC6A4, REEP4, OR13C3, SCN1A, NUDT16L1, PIP4K2B, SPEN, KCTD7, FGF4, SHANK2, TRIP13, WAPL, UNC5B, YBX1, RAD51B, CXCL10, KDM1A, TAMM41, RPS6KB1, HCRT, EIF5, TSNAX, SNTB2, WHAMM, G6PC1, MYO15A, DDIT3, RNF135, DAG1, SNX14, HMGB1, GREM1, HFM1, SNF8, PDCD5, SERPINI1, RAB23, PSMD9, SMC3, FLOT1, CYP11B2, GLRA2, RGP1, GBX2, MFSD2A, FAXDC2, MAP9, CDC50A, KLHL17, EHD3, P4HB, PALS1, DLL1, NPY1R, PDX1, SLC39A10, HIVEP3, WASHC1, HLA-DMB, LRP4, DIAPH1, TIE1, RELA, SYT15, FADS6, NPPB, TLR9, IDO1, KRAS, DNAAF5, HAUS8, NHP2, H2BC14, FBXW7, IL20RB, IHH, GTF2H2, HSF1, DIS3, YIPF4, RARA, SPAG17, MYH6, RAP1B, ILDR1, EPHA7, WNT4, RAC1, EPO, TRIM34, PRDX2, SRRM2, VDAC1, GPR183, TIRAP, POLE3, OXR1, SLC51B, NCBP2L, OR6Y1, EGF, IRX5, TLN1, NEDD9, HOOK1, HLA-F, NUF2, IL5, SYT7, SMPX, DLG1, MAST2, OR5L2, JAK1, MPDZ, PDCD6IP, SPG11, IFNA10, S100A8, EN2, JAM3, TEC, RIC1, KDSR, HCK, SCAI, DNAAF4, ECSIT, LCE4A, SYT4, IRX3, SLC6A3, RAPGEF3, PANX3, OPA1, LAMB2, IRAK3, NHERF1, KITLG, PLEKHA1, IFT81, RREB1, RTTN, NOVA2, RAB29, TRIM15, ING5, PDE2A, CRTAM, HDAC6, SERPINA5, SHANK3, STAT2, SLC25A36, THOC6, WNT7A, SEMA3G, MAP3K15, EBNA1BP2, H1-7, FOXP3, ZNF592, ERBB4, IL6ST, IL4I1, MKNK2, KCTD20, SOX8, GATA4, SLC7A5, KNL1, TRIM48, DDX3X, HERC4, XCL1, STING1, INSM1, DPM2, NUDT19, TRAP1, NME1, KLHL7, SERPINB9, SART1, GLRA1, PTPN22, KLHL2, STOX1, KCNH2, PIK3CD, P2RX2, LAX1, NR5A1, FER1L5, RSAD2, TEKT1, EIF2AK4, RHD, MAFB, MYOF, PPP2R5C, MRPL44, MEF2C, TRMT9B, RNASEH2B, SLC5A11, DYNAP, MRI1, PCSK6, HSD17B7, LGALS9, PIK3CA, FAR1, GCLC, DBI, DHH, PDE4D, PDE5A, DCLRE1C, PLAAT2, DIO3, THBS4, INPP5A, PLVAP, MT-ND3, EIF3D, CYTH1, KCNQ1, LTBP3, DYNC1LI1, GCKR, MARCHF9, PYDC1, KLHL40, WNT9B, SOD3, GPER1, TRPM8, NTSR1, HDAC5, ITGB4, JAM2, LTA4H, SRGAP2, TAPBP, CYP1A1, CSNK2A2, ROCK1, PRDX4, F2RL1, SMARCA4, FZD1, STYXL1, VHL, MTHFD1L, GPR18, STXBP1, TSPAN13, OCRL, MCPH1, DSCAM, GIP, FGF13, GJA1, PFKM, LIPA, PKNOX1, SERPINB12, FUZ, STAG1, JADE3, PIK3CG, FUT4, LPIN1, TIGIT, NMB, SORBS3, RASGRP2, OR5H2, USP2, IFI27, PTPN11, SLC45A3, IL1B, COMMD1, DUSP9, NUGGC, REG3G, PTPRC, FMN1, RLF, EPHA3, PTPRN, PKP2, TRAFD1, WNT3A, CREB3, RAB1A, RYBP, GLA, GUCA1A, QTRT1, GAB1, FER, HLA-DRB1, SACK1D, EIF2AK1, SPO11, MAPK7, CIT, PDE6A, GH1, SOX11, SPRED2, ILRUN, GPM6A, MAP2K5

Column: peerj-13-20467-s006.xlsx-c5_go_v2023_2_Hs_symbols-Unnamed_381
Genes (455): HECW1, LRRC4, NPRL3, LTN1, MAFB, SIX4, RAB2B, RASGRP3, KLF10, TSPO, YIPF5, HAX1, OR13C4, PTPN11, LTBP4, TRIM37, JCHAIN, SLC26A3, TRMU, GNGT1, DVL1, FMNL3, NUF2, SLC39A14, ENTPD5, PLPP1, MAPK15, NUP155, NUDT3, RRAGD, CUL9, MAGEA2, SOX2, OR5H6, USP20, ENG, SLC5A12, ZP3, SNCA, SFTPA1, LAMC1, CYTH2, WDR82, DLL4, POTEE, HDGF, ISL1, TJP2, PPP2R5D, FXR1, SPRY1, DDI2, DIDO1, MMP25, GLRA2, POLR1A, DDX5, DENND10, DNAAF6, FANCD2, IL1RAPL1, RMDN3, NPR2, WNT5A, VSIR, CYP11A1, FMO3, TBL1XR1, OPRK1, IFTAP, KDM1A, GCLC, TAMALIN, MAP3K19, CRK, PDCL2, VAV3, EMP2, SMARCB1, CX3CL1, FCHSD2, URI1, MAP3K11, CES1, HERC1, NCBP3, SNX4, PER2, GATA5, PDK2, KDR, EGFR, DLC1, VAV1, TREM2, PDHA1, HDAC7, DLG2, ILK, MAST3, PPP4R2, THOC7, PPARG, CTTNBP2NL, TUBA8, P2RX4, TAF10, KNTC1, MYCBP2, ZBED2, HEG1, KRT12, ERBB2, HSPB1, RNF185, MTOR, RPTOR, FGF5, PFN2, SPEN, DIS3, YY1, RMI2, FBXO38, PTPN23, GLB1, CXCL11, NRCAM, CYP19A1, GUCY1A1, DIPK1B, PLAAT3, OPRM1, IFNAR1, SLC6A4, DAW1, MSMO1, ITGB5, DNAJB11, TBX3, OAS1, MLIP, SNX15, FUT7, NCDN, INTU, IMPDH1, TAF9B, FGF20, RGS4, TEKT2, FAR2, S100A9, MDC1, NODAL, RAB29, NANOS2, FDFT1, IL10, KRT81, NEUROD1, OR7A10, KIF23, SRGAP1, PTPRA, LSM14A, IL36R, PRKACB, GPC3, TREX1, HSD17B8, ORMDL1, FGF14, PRKACA, DYNLT1, MTMR1, TGFB2, EPO, SLC12A3, MT-ND4, SATB2, GP1BA, FOXS1, PCSK7, SULT1A4, GIT1, TSR3, GDF7, SEMA4A, SPPL2C, NF1, RSU1, TSPYL2, NAGLU, LBP, LPIN2, MCM2, ILDR2, HLA-G, TCF7L1, RPS3, LCE5A, KDM3B, HNRNPA2B1, IL6, SRRM4, KL, FOXP4, TIGAR, SERPINI2, NYNRIN, SERPINE1, IFNG, MYH9, SASH3, IRX6, PRDX3, MGARP, CSF1, DHX33, SPATC1L, RASA1, KLHL7, DDT, SCGB1A1, LIAS, HCLS1, EED, PIP5KL1, TF, HNF4A, DCTN1, CSRNP1, DDRGK1, FAM135A, EIF4E2, SERPINB13, MFSD8, PLA2G4A, EDN1, RGCC, MPP2, SUGT1, FASTKD3, SLC5A3, TLN2, ITGA4, SCN1B, MIDN, NAP1L2, PRIMPOL, GLI2, PDE7A, GDF2, DSCAML1, PPARA, SYT17, CYP27B1, TRIM21, INHBB, HLA-F, VPS13D, STRA6, TMEM9, ROR2, VIM, SLC26A6, XAB2, TRIM49, KEL, PDCL3, PLPP4, RAB8A, PDE8A, TFEC, HLA-DOA, GREM2, GPR183, SLC8B1, TMIGD2, SSH1, EIF4E, SLC1A3, TNFSF18, MAP2K6, STAG2, QTRT2, CORIN, DCAKD, KLHL25, GJA5, SMTN, NEGR1, EPHA4, MAFF, GTF2H2C, THBD, OLFM1, ZC3H12A, WIPF3, TIE1, GH2, COMMD1, TRPV1, HDAC6, FZD9, IL15, DNAH1, NAMPT, RELN, KRTAP1-3, DPP10, GAS6, SRA1, TNXB, MAPK8, NETO1, DYRK3, STK38, KDM4A, IL21R, LOX, GLRA3, ERCC6, NAALADL1, TMEM131L, OR6C68, GPM6A, PACSIN2, TFPI, CYP2S1, SEMA3E, KCNJ18, ELMOD1, SLIT1, ZEB2, OR51I2, H2BC15, RGS1, INPP5B, EIF3E, SHOC2, STK39, HLTF, PTPRS, FLOT2, DMAP1, MRPL45, DRC4, SPAG5, HERPUD2, INF2, KLHL41, JPH1, PDGFB, MMP8, MOAP1, MAPK3, KNG1, SLC1A1, DYNLL1, SERPING1, IRF1, PPP2CA, GPR35, JPH4, DHX15, PDPN, RARB, RSL1D1, SLBP, EIF2AK2, FZD2, PYCARD, JAK1, NKD1, GPI, NIPBL, TYRO3, RAD51C, PINK1, TIMM23, NUMA1, RPA2, PAFAH1B1, PIK3CA, ITGB1BP1, HECW2, HLF, PIP4K2C, GRSF1, SV2A, RIC8A, GSN, CTPS1, G6PC2, HVCN1, LAMA2, SLC52A3, SOST, PLA2G2A, FERMT2, RESF1, FBXW8, STAT3, F3, PIAS2, JAK3, MKRN2, KCNIP2, SMC4, TBX1, FFAR4, SHANK3, HOOK2, RAB2A, CSK, IFNA13, RETNLB, OR5M1, FGF23, HSP90AA1, NUDCD3, TMEM9B, RDH10, SLCO4C1, ROCK1, PKP3, POLE4, INHBA, MFSD2A, PYDC2, PTPRJ, KANSL1, NUDT11, KLK6, IFT88, H1-8, WASHC2A, GPR19, RAC2, SORBS1, CITED2, WFDC8, MACIR, MBTPS1, SPHK2, KLHL20, NR5A2, PARD3, SDF2L1, CLCN3, PDE6B, NME2, GSTP1

Column: peerj-13-20467-s006.xlsx-c5_go_v2023_2_Hs_symbols-Unnamed_382
Genes (453): DYRK3, PTPRG, MMP26, FGF9, YIPF6, SOX8, NUDT4, MYLIP, ORAI1, CUZD1, MNX1, MOCS2, MAP3K2, CYP1A1, IL6R, ORC1, OAS3, MMRN1, EREG, CYP11B1, SPINK1, NEUROG1, HSPB6, MAFG, ZP4, KLHL8, SERPINB2, PYDC5, NBPF26, DCTN2, EIF2AK3, TRNT1, IRF3, GUCY1A2, PIK3CB, DDX11, SIX1, FES, OR13C8, CYP2E1, THEM5, SPARC, FUT9, FCGR2B, SNAP29, GREB1L, SSX2IP, MAGI2, CSNK1D, MRPL46, PICK1, INHA, GATA6, FBXO5, IL6, LOXL1, NKX3-1, TENM2, PDK4, CRKL, EDN2, GDNF, DIS3L, RAB8A, SLC6A5, IRF1, HESX1, DMP1, IL23A, PINX1, HECW2, MMGT1, MAPRE1, OSGIN1, GATA1, GCLM, SHOX2, HSD3B1, TUT1, RAC3, NEO1, HSP90B1, EIF4EBP2, PMEPA1, STK38L, NUCLEOLIN, NAV2, STAG3, DENND1A, IL15RA, KDM4A, NRN1, RARA, DBN1, RGCC, ERBB2, MLH1, NOS3, HLA-DOB, SLC9B2, SET, PUM2, NPY1R, MBTPS2, TIMM22, SPRY2, TREML4, SLC26A5, NOP10, GRXCR2, HELT, HSPD1, HFE, ITGB2, PLSCR1, HECW1, TIMM23B, NAP1L3, SEMA3C, USP27X, GTF2H2, FOSL1, RUNX1, SMC5, TCF7L2, KDM3A, MAPK8IP1, SMAD3, FICD, FGF2, DDX3X, SRC, S100A10, RAD51D, SLC5A2, GBA2, FASTKD5, OC90, G6PC3, DIPK1C, FREM2, FZD3, SULT1B1, NF1, ISL1, GJD3, KANSL1L, CYP2U1, PAGE4, TIRAP, GLI3, STRC, ULBP1, LCK, COMMD9, CORO1A, TICRR, PKP4, KRTAP11-1, MTPN, TOGARAM1, DHX33, LSM14B, CYTH3, MPV17L, FZR1, GNGT2, JAK2, RIMS1, JPH2, KHDC3L, INPP5E, SNX6, CSF3R, OR5M10, GPRC5B, PPP2R5E, RET, PFKFB1, KCNJ11, LAMP3, CXCL12, PDE8B, RRAGA, ENY2, OR7A17, POTEF, KLLN, ISL2, CUL5, SLC39A5, PKLR, P2RX7, SCN2A, KRT13, DHX36, LPIN3, RYR1, SYN2, CKAP2, SNX16, RARG, ITGAL, SRGAP2, KLHL21, PPARG, PLAAT4, HEPACAM, KIF25, DPP6, SGPP1, JMJD6, CSRNP2, VSIG4, MCM3, PDE6C, KPNA1, TEKT3, ZC3H12A, TBX18, P2RY1, DDX1, GPHRA, LAMTOR2, DNER, GJA10, EIF4G1, RUBCN, SLC39A3, SLC2A1, MAGEA2B, LCE6A, INAVA, THRAP3, RAB2B, OR6C70, NCK1, PELI1, ROCK2, PRAP1, PDGFC, RAF1, SRCAP, RGS10, PDCD5, ELMOD2, SCRN1, SPAG6, PDHA2, NUMB, DNAH11, TRIM49B, TRIM38, PITX3, IFNK, WAC, MAP2K6, SETD4, SIX5, SLC1A4, G3BP1, UBASH3B, SLC12A4, ENPEP, TRIM25, TOLLIP, PLEKHF1, RHOA, RSL24D1, HNRNPK, DCK, PDCL3, SEMA3F, ZDHHC21, WRAP53, HES1, GTF2H2C_2, SEMA4B, VCAM1, PCSK9, TTI1, GSX1, F7, IGF1R, SORBS2, SLC26A7, INPP5D, FARS2, FMO4, TFE3, WFDC9, TFPI2, HLX, SH2D1A, GHR, MAPKAPK2, SRSF1, NCMAP, POLR2A, STAT4, TNFRSF11B, SPIRE1, TAOK2, KPTN, DMPK, DYRK1A, PRAME, SAXO6, FOXQ1, KCNJ2, SEC61B, CTPS2, E2F1, TMIGD2, OR13C5, FGF6, NPFF, LRRC4B, CXADR, RPL24, CES2, FAM135B, ENTPD7, PIM1, USP15, DNAAF8, RAB7B, CLCN4, DYNLT2B, HNRNPA2B1, OR51E2, NANOS3, SUCNR1, TBX1, FCN1, GSK3A, EPHA5, IKBKG, KLF15, MAOB, SOX9, INO80, TINF2, PID1, HERC5, HDAC9, GLRB, TOB1, WASHC2C, KATNB1, PIEZO1, HCFC1, IGF1, DLX1, DLG3, NUDT3, PTPRN, TSPO, FAP, TUBAL3, THAP11, XRCC2, RBM14, PRKAA1, PRKACG, KLF5, PRKCG, PDE7B, MST1, MT-ND4L, SLIT2, S1PR1, RAPGEF4, PLA2G4B, GP2, GDI1, RASGRP4, ZEB2, KRIT1, TONSL, ZNF207, PPBP, HYAL3, SYNPO2L, SLC5A12, DMC1, INSR, PAICS, RNF216, TBX5, MYO18B, IFNA14, NUP85, IL1RN, IFTAP, TRIM22, SCGB1A1, FGF8, PTPRE, MTPAP, NR6A1, SPI1, TYROBP, NKX2-1, SMARCC1, TRIM11, RAB8B, LTO1, PLA2G2D, FGD2, LILRA2, MAST4, TNKS, PTPRS, HNRNPAB, NPTX1, EGR3, H2BC17, TMEM176A, HERPUD1, RPS6KA5, SNTA1, WNT7A, KRT82, DEPDC5, GLRA3, FN1, JUNB, HRAS, POLG, ITGB6, OPRK1, DTNA, EEF1AKMT3, LARGE1, RNF168, VSTM4, KIF14, NFAM1, VTCN1, HMGCL, SYT2, HOOK3, MT3, SEMA4A, PDGFRA, RIC8B, TLNRD1, GLIPR1, MAP2K7, IL11, EIF4ENIF1, ORMDL3

Column: peerj-13-20467-s006.xlsx-c5_go_v2023_2_Hs_symbols-Unnamed_383
Genes (453): RABAC1, RGS11, GPR20, CKAP5, RRAGB, MSR1, MUL1, YIPF7, NR2E1, SH2D1B, TREX1, USP29, OASL, MTMR2, HELZ2, PURA, DCP1A, SPINT1, OSBPL7, MAP3K20, LTN1, WNT10B, GFI1, ZNF580, NCS1, SHTN1, ITGAM, RNF169, SIX6, IRF6, FIG4, HNRNPC, DNAH5, JUP, TPR, TEKT4, IRF4, ISL2, MMP27, SDCBP, LGI1, HM13, SRARP, ICA1, PTPRN2, CXCL13, MTUS2, HLA-DPA1, SREBF1, COX17, TRIM40, TRIM13, MAP1B, TIGAR, SLC6A6, NFKBIA, FGF9, HSPA1A, GUCA1A, NPPA, LRRC4C, TGFB1, LAMA1, DNM2, OSBP, COMP, H2BC18, SCRIB, SERPINB3, EIF4ENIF1, LVRN, HGF, RIMS2, FOSL2, INS, SMAD2, GDNF, CYCS, OR6C74, CYP1B1, OVOL1, IRAG2, SPRY3, RAB11FIP2, PKM, SCAMP5, DISP3, HMCN1, PLEKHN1, RASIP1, HFE, PLPP6, STAT5A, SMCHD1, EPHA6, WAS, TMEM176B, TOPBP1, SFN, CYP11B2, KPNA2, EIF4G1, NANOS1, FN3K, MRS2, PDHB, SPARCL1, EPHA4, TNF, TMEM201, RDX, PDGFRA, HNF4A, KIF2A, MCM4, LCP2, SMARCC2, TUT4, LARGE1, FOLR1, NRN1L, PNPLA3, KLHL22, CX3CL1, RGN, HSPG2, RAMP3, EIF2AK4, IGF1R, NFATC1, H2AX, IL4I1, KARS1, MDM2, RIMS1, PDGFD, SLC5A3, RGMA, DNAJA3, RAC2, TERT, CSRNP3, GABBR1, OR13C9, TMIGD1, OPRPN, CYP2W1, KCNQ1, PFKFB2, RUNX3, SMO, RMDN1, SFPQ, MAP3K1, E2F1, DBNL, INPPL1, NUDT4B, NCOA1, KDM4B, PDE9A, TFRC, FAR1, RUBCNL, INPP5F, GBX2, SNTB1, WRN, GJC2, ERFE, DMTN, HMBOX1, KLHL25, TIMM29, PLA2G2E, KCNJ8, CSNK1E, SAA1, LOXL2, KLF7, JAK3, PIP4P1, DTNB, DNAH1, IL17A, DYRK2, PRKAG1, TRPT1, SORBS3, HELLS, IL2, SYN3, NCALD, TLX1, DENND1B, PPP2CA, KRT83, OR5I1, LCE7A, KIAA0319, SPAG5, SLC29A1, NF2, SEMA4C, MNDA, IL13, CUL9, SLC39A4, HECW2, MYO1E, NUMBL, G6PD, PIK3C2A, ULBP2, DEFB114, FCRL3, FRS2, SRSF10, MAFK, CXCL1, RYK, FOXR1, THRSP, KANSL2, PLAAT5, KCNJ3, GNAT2, HNRNPK, KCNA1, RAB30, FITM1, TLR1, PRKN, DISC1, DHX36, KIT, SYT3, PEX10, ERN1, KLHL9, FABP4, NSD1, SCN2B, PRAMEF6, GTF2H3, RPTOR, MAPRE2, RSRP1, PIEZO2, MAPRE1, CYRIB, PDPK1, TIAM1, LPL, WFIKKN1, GLI4, SHH, RAD21, SLC5A6, IGF2R, SRGAP3, HEXB, OR51L1, DHX37, SLC1A6, DERL1, RNF26, PLA2G1B, IL6ST, ELMOD3, RYR2, GREM1, USP47, MFNG, NME3, SLC26A9, MAGEA3, OCRL, STARD9, TCAP, VSX1, XRCC2, MORC3, GLIPR1L1, PPP2CB, RPL26, ISM1, RHOA, ITGB3, SRPK1, GCM2, MT-ND5, GATA4, POLR2B, MAPK8IP2, DRD1, FBXO31, SASS6, SLITRK1, DCTN4, GPSM3, RHOH, OCLN, KRT14, SLC12A5, MAP1S, HSPH1, ELANE, NEU4, NAP1L4, HOMER1, P4HB, TIMM50, KNOP1, EOMES, SUFU, N4BP1, IFNL1, STMN2, PRKAA2, INCENP, STK39, GPI, TLR3, GCC2, FHL1, MAP3K10, GP6, NUDT4, SEMA3G, IL10, FUZ, PRKCA, SYK, LAMTOR5, FCN2, WDR24, IFNA16, WASHC3, PXN, MAP3K7, FARSA, TBX19, POLG2, MASTL, UCK1, TRIM49C, NOTCH1, GNA11, CLCN5, LILRB1, GLI3, E2F3, MTAP, DLX3, GSK3B, ENPP1, INPP5E, SRI, CYTH4, EGR1, VEGFA, NPPC, KDM4C, SULT1C3, FEZ1, IL23R, PPP4R3A, KRTAP24-1, TRPA1, FZD4, HSP90AA1, GSC, SNX17, TCHP, FBH1, GPHRB, SIX4, HEPH, RASSF2, ERBB3, GSX2, GJA3, HSD3B2, CRTAM, NPY2R, OR5M11, MRPL47, TRIM25, INHBA, MOBP, UBA6, RAD52, LBR, TBX2, FBXW8, PDIA3, PTPRM, TTI2, TP53, PITX1, ITGB7, EDN3, NLGN1, PAK2, SNAPIN, PPEF2, PLCG1, FGG, ZFP36, FGF7, CSK, HCK, PIM3, SPAG8, NCK2, DLG4, SRSF2, PIK3CG, DDX3X, HEXIM1, CETP, PARG, UBQLN1, DNA2, POTEI, PDIA2, ORAI2, NKX2-5, YAP1, SEMA3F, MLH3, P2RY2, KRAS, DDX21, HORMAD2, RAPGEF3, SPIRE2, TNFRSF1A, DIS3L2, MAPKAPK3, SOX9, PVRIG, TUBB, G3BP2, SFRP1, INF2, PDE8A, RARS1, TOM1, SLTM, SEL1L, OSGIN2

Column: peerj-13-20467-s006.xlsx-c5_go_v2023_2_Hs_symbols-Unnamed_384
Genes (454): FOXR2, HLA-DPB1, PRKACA, HFE, SOD1, OPTN, NCOA2, NCAN, ERBB4, DNAI1, MTCH1, KIF14, OR7A5, WNT5A, TRIM49D1, MECP2, TUBB1, TBX20, NRP1, TEAD1, CFTR, NUP37, IFNA17, ECT2, NME4, MT-ND6, MOCS3, PDE8B, ITGAV, PPIA, NDFIP1, ZFP36L1, S100A10, SH3BP5, HNF4G, HGF, PFKFB3, HES1, FCN3, CSNK1G1, STON1, RMI1, TIMP1, HINFP, SAXO1, TRADD, MARCKS, CPB2, SLC1A7, NAP1L5, ENDOU, REST, SETDB2, EMP2, PRMT6, MAPK8IP3, KITLG, RRAGC, LRRC7, PQBP1, HTATIP2, IFNW1, WDPCP, HSPA1B, RGS16, ZFPM1, TCF23, PDZD11, DNAJC3, ULBP3, SP3, WDR45, DNAJA1, SYF2, TOPORS, DCC, GFI1B, NKX3-1, TPPP, PIK3R4, PIK3CA, NUCLEOLIN, FKBP1A, MAP3K10, MAX, KIF2C, GFAP, OR5M3, KDM1A, RARA, SDC4, DEFB114, MUC13, TMEM179B, TPCN1, SNRNP200, XRCC5, EFNB1, IGF2R, RAB29, WASHC4, DNAH17, POLR3A, KCNK18, FADD, SMARCD1, SLC34A1, SYT4, PDGFRB, GABRB1, PRAMEF9, SKI, TLR4, PLIN5, N4BP2L2, MRPL48, HNRNPD, PDZD8, MGAT1, PRKCD, TRIM15, RAB11B, MOV10, IL7, ERP29, OR5J2, CYP1A1, KRI1, FERD3L, GUCA1B, GLMN, FGFR1, SLC6A7, SPRY4, TIPE2, INPP5F, CTH, TMOD1, LRG1, FGF8, KLHL24, SRC, PAK2, EGR2, SLC25A46, SPAST, PLEC, CYFIP2, PRKDC, GDF2, KMT2A, NFIL3, CYB5R3, IL19, TIA1, STAT5B, KRIT1, KAT2B, ZDHHC14, PINK1, RAD54B, LGALS3, PYDC1, PYCARD, DNM3, CSPG5, MTHFD1, TUT7, MAGOH, ST6GAL1, SNX14, PLEKHA7, HNRNPL, GPS2, KLHL27, CYSRT1, TIMM44, WNT3A, GNRHR, ECSCR, FHL2, ICAM1, FARSB, GREM2, MAPK13, RND2, GRIA1, OR51E2, PPP4R3B, PAK4, PDHX, GEN1, PARK7, DEPTOR, PRKG1, YBX3, RIMS3, MCM5, TRIM26, NDEL1, MATK, RAB33B, DHX58, H2AX, DKC1, SIPA1L1, LTC4S, PEPD, KRAS, LANCL2, GRHL3, FUT1, CLCN6, PLA2R1, CKS1B, SHLD1, HEPHL1, FOLR1, DERL2, CSF1, TRIM33, DCP1B, RTN4, PDXP, OSTN, NPY5R, GABARAP, KDM5D, PLSCR3, NHERF1, FBXL12, HMGB2, E2F2, TBX2, UBR3, INHBA, KCNJ4, SH2D1A, RUVBL1, TEKT5, RGCC, SS18, RYR3, KPNA3, CYP24A1, WRNIP1, TNFRSF1B, P2RY1, RAET1G, PKHD1, MAGEA4, FEZ2, LGMN, TMEM150A, STAC, TMEM178A, KCNA2, SLU7, IMPG1, ISX, SEMA4A, RAB10, JAML, VEGFB, HSD3B7, CXCL14, MMP28, MAP2K1, GAL3ST1, LDB1, LCAT, FZD5, PKD1, DLG1, DDX39B, SLC9A1, SRF, DLX5, ITGB8, GNA14, HSPA8, MMP2, KDM4C, STAU1, RNF8, KRT15, DACH1, NR4A3, NPPB, MTOR, NSMCE2, HCLS1, SLITRK2, SH3RF1, SNAP25, NEURL1, GPR21, GPC1, SEMA4D, NANOS2, GDF11, MAP2K3, CXCL12, HELZ, SMAD4, FOXA1, ELMO2, RB1, INPP5K, EIF4G1, FCGR3A, DENND2A, SDCBP, MAP3K21, OSR1, INSR, KRT19, RIN1, HEG1, KRT84, GJB2, LTO1, RPS27L, TRPM2, TMEM240, NGFR, WFIKKN2, TGFB1, DRD2, RICTOR, FASN, NUDT5, GRAMD1A, DYRK3, TGFB2, H2BC1, NPR2, PITX2, TLX2, MORF4L1, RHOC, RIPK2, PABIR1, HMGA1, FBXO4, SLC12A6, OR13D1, USP30, SYNGAP1, GTF2H4, PCSK5, RASL10A, CYP39A1, ENPP3, OGG1, TLR10, ERRFI1, VDAC2, SLC29A3, RARS2, MAP3K11, HOXB4, PEX12, PDGFRA, PML, MAPRE3, DCUN1D1, IL20, TRUB1, KRTAP25-1, NLK, GLIS1, HAND2, FZD4, POU4F1, POLH, TBXAS1, IL17F, OR6C75, CORIN, IL17RA, SEC13, ITCH, NAE1, EPHA7, TRIL, POTEJ, RAP1A, KANSL3, NR4A2, IDH1, SEL1L2, FLOT2, TRIM5, PDIA3, MIXL1, ORAI3, SRSF11, LILRB2, INHBB, PLA2G2F, UCK2, SIGMAR1, HPCA, SCT, ERAP1, SNX18, FITM2, EP300, SCN3A, DLGAP1, SBDS, SLC39A6, MARCHF2, TNF, MYADM, IL27, HAND1, RHOA, IRGM, RACK1, ITPKB, TTK, SLC5A8, HIF1A, RAD51, LAPTM4B, PTPRR, STK4, RNF31, OR51M1, UBB, NUDT4B, SYT11, CXCL10, IRF5, ISL1, EIF4G2, SULT1C4, RUFY4, SLC5A4, SERPINB4, SPTA1, SPN, DTNBP1, FOXP1, IGFBP2, MT-ATP6, MPL, GBP2, OCRL, STIL, GM2A, GPLD1
